Paper: PMC9626486
Source: Rummagene, which extracts columns of genes from supplementary tables. Genes are given as human symbols even where the study used another organism, and not in the table's order.

Column: 41598_2022_Article_18319.nxml--Receptor
Caption: of andrographolide was uploaded to CB-DOCK for analysis of docking potential with SRC, AKT1, TP5**3**  Molecular docking scores of andrographolide and hub target proteinsSRCAKT1TP53STAT3PIK3CAMAPK1MAPK3VEGFAJUNHSP90AA1
Genes (10): AKT1, HSP90AA1, JUN, MAPK1, MAPK3, PIK3CA, SRC, STAT3, TP53, VEGFA
